Source: Rummagene, which extracts columns of genes from supplementary tables. Genes are given as human symbols even where the study used another organism, and not in the table's order.

Genes (18): PAX6 SYP MAP2 CRX RCVRN MKI67 PROM1 NEUROD1 ROM1 PRPH2 GFAP NES TUBB3 POU4F1 POU4F2 BMI1 ATOH7 OPN1LW
Column: ijmm-40-04-1172.nxml--Gene_name
Caption: h at room temperature. Then the membranes were incubated with retinal neuron-specific primary antibodies (**Table II**)  Antibodies used for immunofluorescence analysis and western-blot analysisPAX6NESGFAPISL1RHOMAP2SYPRecoverinSSEA 4MKi 67OTX2SOX2CRXBrn3bβ-actin

Genes (10): SOX2 PAX6 RHO CRX GFAP ISL1 MAP2 OTX2 NES SYP
Column: ijmm-40-04-1172.nxml--Antigen

Paper: PMC5593461
